Gene lists read by software from the paper's tables and supplementary files (Rummagene). Names were converted to human gene symbols, whatever the organism studied; row order is not kept.

Genes (31): A2M AATF ABCA1 ABCC1 ABCD1 ABCE1 ABHD10 ABL1 ACAD10 ACADM ACAT1 ACE ACP5 ACTL6A AFG3L2 AHCY AKR1C1 AKT1 ALDH9A1 ALDOA ANK2 ANKRD1 ANLN AQR ATF2 ATM BCL2L1 CCNH CHD1L CUL4A MAD2L2
Column: mmc12.xlsx-Sheet1-Genes

Genes (34): ABCG1 ABL1 ACADM ACADVL ACP5 ACSL1 ACTL6A ACTN4 ADAM11 ADAM19 AHNAK AK4 AKT3 APAF1 ARHGAP25 ASPM ATIC ATM ATR ATRX ATXN3 BAX BCL2 BCL2L12 CCNE1 CDC25A CDC25B CDK7 CHEK2 CUL4A CUL4B NREP PCNA SLF1
Column: mmc12.xlsx-Sheet1-Unnamed_3

Genes (34): ACAT1 ACD ACHE ACOT13 ACTR5 ADAM12 ADAMTS1 ADCK2 AHCY AHSA1 APBB1 APLP1 ARHGEF1 ARPC4 ASS1 ATM ATRIP AURKA BCAT1 BCL2A1 BMAL1 BRCA1 BRCA2 BRD4 CCL21 CCNE2 CDC25C CDKN1A CETN2 CHEK1 CUL4B DDB1 HUS1 POLE2
Column: mmc12.xlsx-Sheet1-Unnamed_4

Genes (33): ACO2 ACOT9 ACTL6A ACTR8 ADAMTS3 ADSL AGPAT1 AGPAT5 AIMP2 APEX1 ARC ARID3B BAD BIRC5 BRCA2 C1QBP CCL5 CCNB1 CCNH CD101 CD72 CDK1 CDK2 CDKN1A CHD1L CHEK2 COL3A1 DDB1 DNAJA1 GET3 HUS1B PARPBP POLI
Column: mmc12.xlsx-Sheet1-Unnamed_5

Genes (34): ACOX1 ACTR5 ADH6 AEBP1 AGA AK4 AKAP12 ALDH2 ALKBH1 ANXA6 ATM ATP2A1 BAGE BAX BLK BMI1 BRCA2 CCND1 CCND2 CCT3 CD180 CD44 CDC25C CDK2 CDK7 CDKN1A CFP CHEK1 CSRP1 CUL4A DDB2 DTL MDC1 POLK
Column: mmc12.xlsx-Sheet1-Unnamed_6

Genes (34): ACP3 ACTR8 ADSL AGPS AKAP1 ALAD ALDH3B2 ALDH4A1 ALKBH2 ARVCF ATR BCL2 BTG1 BTN3A2 BUB1 CAD CCN2 CCT5 CD3D CD74 CDK1 CDK4 CDKN1A CDKN1B CEBPZ CES1 CETN2 CHEK2 CUL4B ERCC1 HMGA2 IFI35 MRE11 REV1
Column: mmc12.xlsx-Sheet1-Unnamed_7

Genes (33): ACTG1 AEN AHCY AKIP1 ALDH9A1 ALKBH3 ARF3 ASNS ATP1B3 BABAM1 BCL2L1 CAMK2G CCNB1 CD3E CDKN1B CDKN2D CDKN3 CHD1L CHD8 CHEK1 CKS2 DDB1 ERCC2 FANCC FAS GADD45A GUCD1 ILK MRPS11 MSH2 PDGFRA PSMA1 REV3L
Column: mmc12.xlsx-Sheet1-Unnamed_8

Genes (33): AEBP1 AKAP6 AKT1 ANKMY2 ANKRD11 ARPC1B ASL AUH BCLAF1 BHLHE40 BID CAVIN3 CCNB2 CCND2 CD1D CD40LG CDKN2A CDKN2B CENPA CHEK2 CHRNA3 COPS2 DDB2 EIF5A ERCC3 FANCD2 JUN MAPK14 MRPS26 NEK11 PSMA2 RFC1 SLF1
Column: mmc12.xlsx-Sheet1-Unnamed_9

Genes (34): AHSG ALDH8A1 ALKBH1 ANKRD10 ANXA1 APBB1 ARPC2 ATP7A BIN1 BOP1 BRCA1 CASP3 CD2 CD69 CDC25A CDK1 CEBPA CITED2 CLCNKB CLTA CLU COPS3 ERCC2 ERCC4 FABP5 FANCE MAPK8 MDM2 MRPS35 MYT1 PSMA3 RAD9A RFC2 TPM1
Column: mmc12.xlsx-Sheet1-Unnamed_10

Genes (33): AKAP1 ALKBH2 ANXA2 AP1G1 AP3B2 APEX1 ARPP19 BCKDHB BLMH BRCC3 CAD CASP6 CD37 CDCA7 CDKN3 CEBPD CIRBP COPS4 CTSD CTSE CXCL12 ERCC3 ERCC5 FANCF FBL FRMPD4 MDM2 MRPS9 PSMA1 PSMA4 RAD9B RB1 RFC3
Column: mmc12.xlsx-Sheet1-Unnamed_11

Genes (31): ACKR3 AKR1A1 ALKBH3 APBA3 APEX2 APPBP2 ASH2L BABAM2 BRCA2 BUD31 CASP7 CD74 CDK4 CFLAR CKS1B CLU COPS5 CYP4A11 DLGAP5 ERCC5 FANCG FKBP4 GAPDH GTF2H1 MRE11 PARP1 PSMA2 PSMA5 RFC4 TIPIN TP53
Column: mmc12.xlsx-Sheet1-Unnamed_12

Genes (31): ALDH2 ALKBH7 ANXA5 ARF1 ARNT ATP6V1B2 BYSL CASP9 CEBPZ CKS2 CLU COPS6 CREBBP CSN2 DDX39B DNAH12 ENO1 G0S2 GNS GTF2H1 GTF2H2 HUS1 LYST NBN PCNA PSMA3 PSMA6 RFC5 TIGAR WEE1 XPC
Column: mmc12.xlsx-Sheet1-Unnamed_13

Genes (32): ALKBH8 AMD1 AP3B1 APLF ARNT2 ARPC1B ATP8A1 CASP4 CBX8 CLIC4 COL1A2 COPS7A CSRP2 CTPS1 CTSH CYCS DDX18 DRP2 DYRK1A ERCC8 EXOSC7 GPI GSPT1 GTF2H2 GTF2H3 MRE11 NFKB1 PNKP PSMA4 PSMA7 RPA1 YWHAH
Column: mmc12.xlsx-Sheet1-Unnamed_14

Genes (31): ACKR1 AMPD3 APBB2 APTX ARPC3 ASMTL BASP1 CCNA2 CDKN2A COMP COPS7B CREB1 CTSC DGKA E2F3 EIF2S1 ELL3 EYA3 GM2A GRPEL1 GTF2E1 GTF2H3 GTF2H4 NBN NFKBIA POLD1 PSMA5 PSMA8 RPA2 SLF1 YBX3
Column: mmc12.xlsx-Sheet1-Unnamed_15

Genes (31): APBB1 APC AQR ARMCX6 ATF7 ATOX1 BIN3 CCNB1 CEBPG COPS8 CPOX CSDE1 CYCS DCTPP1 DNASE1L3 EIF2S1 ERO1B FAAH FBH1 GTF2H4 GTF2H5 GUCY2C HCK HDGF PARP1 POLD2 PSMA6 PSMB1 RAD1 RAD50 RPA3
Column: mmc12.xlsx-Sheet1-Unnamed_16

Genes (31): APC APP ASCC1 ATP5ME ATP6AP1 ATP6V0A1 BLK CCND2 CPT2 CUL4A CYP51A1 DDIT3 DDX5 EIF4A1 EVL FUT1 GLIPR1 GSDME GTF2H5 HADHA HELB HMGA1 HSPD1 PARP1 POLD3 PRKCA PSMA7 PSMB10 RAD17 RAD51 RPS27A
Column: mmc12.xlsx-Sheet1-Unnamed_17

Genes (31): APEX1 ARF1 ASCC2 ATP6V0B ATRX B3GALNT1 BTK CD44 CST3 CUL4B DCUN1D4 DKK1 DTL EEF1E1 EIF4E FXYD2 GAD1 GPR18 HMGA2 HSP90AA1 IARS1 IFRD2 MNAT1 POLD4 PRKCB PSMA8 PSMB2 RAD50 RBBP8 RBX1 UBA52
Column: mmc12.xlsx-Sheet1-Unnamed_18

Genes (30): APEX2 ARF4 ASCC3 ATP7A BACH2 BNIP3L CDK1 CSTB DDB1 DDX10 DNMT3A E2F8 EGFR EIF4G1 GATA1 GBP4 HES1 HSP90AB1 ING2 NAMPT PARP1 PSMB1 PSMB3 PTK2 RAD18 RAD51 RELA RGCC RPA1 UBB
Column: mmc12.xlsx-Sheet1-Unnamed_19

Genes (30): ASCL2 ASF1A AVPR1A BAG3 BTG3 CRIP1 CYBA DDB2 DDX21 DNTT ECT2 EMC7 ENO1 ERCC8 GDI1 GNA15 HLA-A HSPD1 IK KDM1A NUCLEOLIN PSMB10 PSMB4 PXN RAD23B RAD9A RBX1 RPA2 TP53 UBC
Column: mmc12.xlsx-Sheet1-Unnamed_20

Genes (27): APLF ASTE1 ATF4 BAP1 BCR CCAR2 CSE1L DDB2 DHODH EP300 EYA1 GGA2 GPR12 HSPA1L IDH2 ILRUN LCAT ODC1 PSMB2 PSMB5 RBX1 RFC1 RPA3 STAT1 TIMCC TP53 TP73
Column: mmc12.xlsx-Sheet1-Unnamed_21

Genes (29): APTX ATM ATP1A2 BCL2L2 BDH2 CAB39 CAB39L CTNNA1 DLD EBNA1BP2 ERBB2 ERCC1 EYA3 FDPS FOSL1 GNS HTR2B IFI30 INPP1 LIG1 MDM2 POLR2H PSMB3 PSMB6 RFC2 RPA1 TLN1 TREX1 XPA
Column: mmc12.xlsx-Sheet1-Unnamed_22

Genes (27): ABRAXAS1 AQR ATR BAX BDH2 BMP7 CALU CAP1 CTPS1 EMD ERCC2 EXOSC2 FOXO3 GAPDH GMNN HLA-DMA IMPDH2 ITGA4 ITGAD LRPPRC MIF PPIF PSMB4 PSMB7 RFC3 RPA2 TP53
Column: mmc12.xlsx-Sheet1-Unnamed_23

Genes (26): ARID3A ATP5MJ ATRIP BBC3 BRD3 CCNA2 CTSH EPHX1 ERCC3 EXOSC7 FTH1 GPAM HLA-DMB HMGB2 KPNA2 LTA LY9 MATN1 MCUB MUC1 PSMB5 PSMB8 RFC4 RPA3 SLC16A1 SLF2
Column: mmc12.xlsx-Sheet1-Unnamed_24

Genes (26): ASCC1 ATRX BABAM2 BCL2 C1QTNF6 CCNC CD22 CYC1 ERCC3 ERCC4 FABP5 FBH1 GADD45A HLA-DOB HMGA1 HNRNPLL LDHA MAP1B ME2 MEF2C OGG1 PSMB6 PSMB9 RFC5 RPS27A TFRC
Column: mmc12.xlsx-Sheet1-Unnamed_25

Genes (26): ASCC2 ATXN3 BCL3 BTN3A3 C3AR1 CCND1 CD38 CYCS ERCC5 ETFA FASN FGF10 GFI1 HLA-DQA1 HSP90AA1 IDI1 LGALS3 MLC1 OTUB1 OVGP1 PDCD1 PSMB7 PSMC1 RPA1 TRAP1 UBA52
Column: mmc12.xlsx-Sheet1-Unnamed_26

Genes (25): ASCC3 BABAM1 BRCA2 BZW2 CACNA1I CCNH CD86 CYLD ERCC6 FANCA FKBP4 FOXM1 GTF2H2 HLA-DQB1 HSPA4 MCM7 MMP1 PCLAF PDCD4 PGAP2 PIK3IP1 PSMB8 PSMC2 RPA2 UBB
Column: mmc12.xlsx-Sheet1-Unnamed_27

Genes (25): ASF1A ATP5MJ BACH1 BSG CCL13 CCNL2 CD99 DBF4 ERCC8 FANCC FXN H2AX HDAC1 HLA-DRB1 HSPD1 KIF20A MELK MYL4 PDE4B PMCH POLQ PSMB9 PSMC3 RPA3 UBC
Column: mmc12.xlsx-Sheet1-Unnamed_28

Genes (25): ARHGAP45 ASH2L BARD1 CASP8 CCL28 CD36 CDK14 DDB2 FAN1 FECH GCSH HDAC3 HIC1 HUWE1 JADE3 KPNA2 LDAH MIF NPTX2 POU6F1 PSMC1 PSMC4 PSMD10 RPS27A XPA
Column: mmc12.xlsx-Sheet1-Unnamed_29

Genes (25): ASTE1 BAZ1B C8orf33 CASP9 CD53 CD8A CDKN3 EBNA1BP2 FH GPD1L GPS1 HMGA2 HMGCS2 ID2 IL10RA MKI67 MTHFD2 NR4A3 POLR2C PSMC2 PSMC5 PTTG1IP RAPSN RPS3 XPC
Column: mmc12.xlsx-Sheet1-Unnamed_30

Genes (24): ATAD5 BCCIP CANX CCKBR CD69 CEPT1 CHMP7 EEF1E1 FUCA2 GRSF1 GTF2H1 HMGB1 ID2 IREB2 KLF2 NME1 NTF3 NUDCD2 PRKCB PSMC3 PSMC6 RHOH RNF169 SOX4
Column: mmc12.xlsx-Sheet1-Unnamed_31

Genes (24): ATF2 BLM CD63 CDC25A CHL1 CKAP4 EIF2S1 GALK1 GTF2H2 HSPE1 IRF8 KAT2A KDM4D KLF3 NAXD NUP54 P4HB PRKCG PSMC4 PSMD1 RPL14 RPS3 SELENOP UBA52
Column: mmc12.xlsx-Sheet1-Unnamed_32

Genes (24): ATM BOD1L1 CASP1 CD79B CDC37L1 CHRNA7 CLSTN1 EIF4G1 GALT GTF2H2C IARS1 ITGA6 KAT5 LAPTM5 PCNA PFKP PSMC5 PSMD10 RAB40AL RTEL1 SLA SPIDR ST8SIA1 UBB
Column: mmc12.xlsx-Sheet1-Unnamed_33

Genes (24): ATMIN BRCA1 CASP4 CCAR2 CDCA7 CEACAM5 CHRNE CLTB EMG1 GBE1 GTF2H2C_2 IMPDH2 ITGB1 KIR3DL1 LIFR PGAM1 PLK1 PSMC6 PSMD11 RORA SENP2 SLC25A13 STX16 UBC
Column: mmc12.xlsx-Sheet1-Unnamed_34

Genes (23): ATR BRCA2 CASP6 CEBPA CEBPB CKS2 CNOT7 EPOR GCH1 GTF2H3 ITGB4 LDHA MGMT PKM PSMD1 PSMD12 PUM3 RACGAP1 SELE SFRP2 SLC2A5 TCEAL1 UBE2B
Column: mmc12.xlsx-Sheet1-Unnamed_35

Genes (24): ATRIP BRCC3 CASP7 CFDP1 CIB2 CNKSR1 COPS2 ETHE1 GPI GTF2H4 LDHA LGALS1 LIN28B LTB MSX1 PLOD1 PSMD10 PSMD13 RRM1 SERPINB8 SIRT1 SLC8A3 TCF20 USP1
Column: mmc12.xlsx-Sheet1-Unnamed_36

Genes (23): ATRX BABAM2 CHRNB1 CIRSR COL17A1 COPS3 FCMR GSN GTF2H5 KYAT3 LRP8 MACF1 MAX MYC PRDX1 PSMD11 PSMD14 SLC11A1 SLK SNAI1 STRAP TNFRSF25 ZBTB32
Column: mmc12.xlsx-Sheet1-Unnamed_37

Genes (23): ATXN3 BRIP1 CLCN6 CNN1 COA3 COPS6 CRABP2 GSS HMGN1 MAP4K2 MEST MXD4 NACC2 PSMC1 PSMD12 PSMD2 RIOX2 RIPOR2 SLC38A3 SNAI2 SNRPD1 TFDP1 TRAF5
Column: mmc12.xlsx-Sheet1-Unnamed_38

Genes (21): AURKA BTG2 CCNB1IP1 CLDND1 COG6 COTL1 CTDSPL HUS1 MGST1 MMP9 MSH6 MYC NKX3-1 PSMD13 PSMD3 PSME2 SOX4 STAT1 TAF9 TOP2A TSLIG3A
Column: mmc12.xlsx-Sheet1-Unnamed_39

Genes (23): BABAM1 CD58 CLNS1A COL3A1 CPNE3 CTNND1 EMSY FEN1 HADHA HUS1B MRPL3 MS4A1 MTA1 NDRG1 NPAS2 PSMD14 PSMD4 SAT1 STAT5B TAF9B TRIB2 TSPAN4 ZNF91
Column: mmc12.xlsx-Sheet1-Unnamed_40

Genes (22): BACH1 CD79B COL4A1 COPB2 CREM CXADR GABARAP HADHB ISY1 MTDH MTHFD1 MYO7A NDRG2 NSMCE1 PSMD2 PSMD5 RHNO1 SLC1A5 TBL3 TERF2 TSC22D3 TXN
Column: mmc12.xlsx-Sheet1-Unnamed_41

Genes (21): BAD CD9 COL4A2 COPS7A CUX1 CXCR4 HMBS MXI1 MYC NFYA NSMCE4A OLFM1 PARPBP PSMD3 PSMD6 SLC29A1 TFIP11 TGIF1 TXK UBE2S UVSSA
Column: mmc12.xlsx-Sheet1-Unnamed_42

Genes (21): BAG6 CDH4 CR2 CREBBP CYB5A CYB5R1 HMGCL LIG1 MYC MYCT1 NFYB NUDT16 PLD4 PSMD4 PSMD7 SNRPB THOC1 TICRR TLE1 TXNIP UCHL5
Column: mmc12.xlsx-Sheet1-Unnamed_43

Genes (21): BAK1 CDKN1B CRHBP CST5 CYBB CYP39A1 HDDC2 HPS1 LIG3 NAMPT NBN NFYC PAGR1 PCNA PRKCB PSMD5 PSMD8 TFRC THOC5 VEGFA WWP1
Column: mmc12.xlsx-Sheet1-Unnamed_44

Genes (21): BARD1 CERS6 CRYAB CSTB CYBRD1 HHEX LIG4 MEIOB NEFH NSG1 NUCLEOLIN PDGFRB PIAS4 PSMD6 PSMD9 PTPRC SGSH THOP1 TMEM161A ZMYND11 ZNF212
Column: mmc12.xlsx-Sheet1-Unnamed_45

Genes (21): BATF CHMP2B CSDE1 CTSF CYP19A1 DDX39A FAAP100 HLA-E ICAM1 MMS19 NDUFAF2 NME1 PLA2R1 PSMD7 PSME1 PTPA PYGM TPT1 TRAP1 ZNF141 ZNF274
Column: mmc12.xlsx-Sheet1-Unnamed_46

Genes (18): BAX CPOX CSF2RB CXCL2 CYP39A1 DDX3Y HNRNPAB IDS MNAT1 NME1 NOLC1 PMAIP1 PSMD8 PSME2 RAG1 RBL1 SWSAP1 TRIAP1
Column: mmc12.xlsx-Sheet1-Unnamed_47

Genes (18): BAZ1B CPVL CSNK1A1 DAB2 DCK DEDD FAAP24 HPRT1 IDUA NEIL1 NME2 ODC1 PRKCD PSMD9 PSME4 RBMS1 S100A7 TRIM32
Column: mmc12.xlsx-Sheet1-Unnamed_48

Genes (18): BBC3 CREG1 CTCF DBT DENND1C DKC1 HSPA9 IL2RG NEIL2 NPM1 PAICS PRKCG PSME1 PSMF1 RGL2 SFRP1 SPRTN TRIP12
Column: mmc12.xlsx-Sheet1-Unnamed_49

Genes (18): BCCIP CCN2 CRELD2 DCT DEPTOR E2F1 FAAP20 HSPE1 ITGB4 NEIL3 ODC1 PEBP1 PSME2 RAD9A RPS27A SFXN3 SIPA1 TWIST1
Column: mmc12.xlsx-Sheet1-Unnamed_50

Genes (17): AP5S1 BCL2 CRTC3 CXCL2 DCTD DPYSL2 EIF4A1 IL27RA JAK3 NTHL1 PDCD10 PNO1 PSME4 RIF1 SLC11A1 SLFN12L UBR5
Column: mmc12.xlsx-Sheet1-Unnamed_51

Genes (18): BCL2A1 CRYZL1 CYCS DDX18 DST EIF4E ITM2A MGME1 OGG1 PEG10 POLD2 PSMF1 RNF168 SGCB SMAD2 SPIB UBA52 USP47
Column: mmc12.xlsx-Sheet1-Unnamed_52

Genes (17): BCL2L1 COP1 CYP51A1 DHRS7 DUT EIF5A2 ERCC6L2 ITPR1 LIG1 PARP1 PFKM POLR2H RNF8 SMAD3 SRPK3 YBX3 ZNF385A
Column: mmc12.xlsx-Sheet1-Unnamed_53

Genes (15): BCL2L10 CIITA CTNNA1 DAXX DIS3 E2F1 ELK1 ITPR2 PAXX PCNA PIM1 PPAT RPS3 SMAD4 SSPN
Column: mmc12.xlsx-Sheet1-Unnamed_54

Genes (16): BCL2L11 CTSC DLG1 DLX4 EAF2 ENO1 INIP LAPTM5 MLH1 PMAIP1 PNKP PRDX4 RPS27A SETMAR SP1 TXNDC16
Column: mmc12.xlsx-Sheet1-Unnamed_55

Genes (15): AGO1 BCL2L2 CXCR4 DNAJA1 DNALI1 EPB42 LGALS1 MSH2 POLB POLR3D PRIMPOL PRPS2 SIRT1 SPI1 UNC93B1
Column: mmc12.xlsx-Sheet1-Unnamed_56

Genes (15): BCL3 CYB5R2 DOCK2 DSCAM EMP3 EPHX1 KASH5 LGALS9 MTTP POLD1 PRDX3 PYCR1 SKIL TBP TP53
Column: mmc12.xlsx-Sheet1-Unnamed_57

Genes (15): BCL6 CCNH DECR1 DSC2 EFNB1 ENDOD1 ETS2 LITAF NAGA POLD2 PTMA RABEPK SPRED1 TJP2 UBA52
Column: mmc12.xlsx-Sheet1-Unnamed_58

Genes (13): BID CCNO DECR2 DUSP5 EGR1 ENSA FECH NAGLU POLD3 RANBP1 RCC1 SPRED2 TMEFF2
Column: mmc12.xlsx-Sheet1-Unnamed_59

Genes (14): BLM CDC14B DENND2D EFNB3 EIF3L EPB41L2 FGFR4 LSM3 POLD4 PTCH1 RCC1 RPL11 TMEM126A TMEM161A
Column: mmc12.xlsx-Sheet1-Unnamed_60

Genes (14): BOD1L1 CDC45 DENND5A EGFR EIF4E ETS2 FOXM1 MAD2L1 NF1 POLE RPIA RUVBL1 TRIM28 TSC2
Column: mmc12.xlsx-Sheet1-Unnamed_61

Genes (14): BOK CDC5L DNMT3A EIF4A1 ENDOU FANCA FPGS MAP1B PNP POLK RRP1B RUVBL2 UBE2N WNT5A
Column: mmc12.xlsx-Sheet1-Unnamed_62

Genes (14): BRAT1 CDC7 DNPEP ELF4 EPS8L1 FLII FUT1 MDFIC NPC1 POLL RRS1 SERPINI1 UBE2V2 ZBTB17
Column: mmc12.xlsx-Sheet1-Unnamed_63

Genes (14): BRCA1 CDCA5 DPY19L1 EML4 ESD FNTA FXN NPHP1 OGA POLR2A SHMT1 SLC16A1 UIMC1 ZFP36L1
Column: mmc12.xlsx-Sheet1-Unnamed_64

Genes (13): BRCA2 CDK1 DIPK1A E2F6 ENPP5 FOXN3 GAL MRPL12 OAT POLR2B SLC20A1 SLC2A1 ZNF385A
Column: mmc12.xlsx-Sheet1-Unnamed_65

Genes (12): BRCC3 CDK2 EEF1D ENTPD1 FBLN2 G3BP1 GALT MRPL3 PCCA POLR2C SLC39A14 SMAD3
Column: mmc12.xlsx-Sheet1-Unnamed_66

Genes (12): BRD4 CDK7 EFR3A EPHA1 FGF2 GCHFR GPR4 MRPS12 PEPD POLR2D SLC39A6 SMAD4
Column: mmc12.xlsx-Sheet1-Unnamed_67

Genes (11): BABAM2 CDK9 COLGALT1 ELOVL6 ERBB2 FGFR4 GSK3B MVP PEX12 POLR2E SNAI1
Column: mmc12.xlsx-Sheet1-Unnamed_68

Genes (12): BRIP1 CDKN2D ERCC5 F13A1 FLOT1 GM2A GSTP1 MYL12A PEX7 POLR2F SORD SUPT3H
Column: mmc12.xlsx-Sheet1-Unnamed_69

Genes (12): BRSK1 CEP164 ERICH1 FADS1 FMO4 GNAS HERPUD1 N4BP2L1 PHKA2 POLR2G SRM SUPT7L
Column: mmc12.xlsx-Sheet1-Unnamed_70

Genes (12): BTG2 CETN2 EVI2A FADS2 FN1 GRK6 HIF1A N4BP2L2 PHKB POLR2H SRPK1 TAF10
Column: mmc12.xlsx-Sheet1-Unnamed_71

Genes (12): CHAF1A EMSY FADS1 FAM174B GADD45A GSR HMBS NDRG1 PKD1 POLR2I TAF12 TARBP1
Column: mmc12.xlsx-Sheet1-Unnamed_72

Genes (12): CHAF1B FANCF FBLN1 GALNT2 GTF2F1 HMGN2 NDUFAB1 PMM2 POLR2J RHNO1 TAF4B TBL3
Column: mmc12.xlsx-Sheet1-Unnamed_73

Genes (12): CHD1L FNDC3B FOLH1 GBP1 GTF2IRD1 HMOX1 NISCH PARPBP POLR2K PPOX TAF9 TFRC
Column: mmc12.xlsx-Sheet1-Unnamed_74

Genes (12): CHEK1 FRZB GAB2 GLRX GTPBP6 HNRNPA1 NME1 POLR2L PTEN TERT TIGAR TMEM97
Column: mmc12.xlsx-Sheet1-Unnamed_75

Genes (12): CHEK2 FUT4 GATM GOLGA4 HBS1L HNRNPA2B1 NOP16 PPIE PTS RGCC TFRC TRAP1
Column: mmc12.xlsx-Sheet1-Unnamed_76

Genes (12): CHRNA4 GABBR1 GMFG GOLPH3 HDAC1 HNRNPDL ORC5 PEX5 PRPF19 TICRR TK1 UCHL3
Column: mmc12.xlsx-Sheet1-Unnamed_77

Genes (12): CDIP1 CIB1 GALC GNPDA1 GPD2 HGSNAT HOXD13 P2RY10 QDPR RAD23A TP53 UCK2
Column: mmc12.xlsx-Sheet1-Unnamed_78

Genes (12): CINP GCLC GOSR1 GYPB HMGB1 HSD11B2 PAGR1 PAICS RAD23B RB1 TRRAP VARS1
Column: mmc12.xlsx-Sheet1-Unnamed_79

Genes (12): CLSPN GDF11 GPX1 HEXB HMGB3 HSPA8 MEIOB PCNA RAD51D ROM1 UBTF VRK1
Column: mmc12.xlsx-Sheet1-Unnamed_80

Genes (11): COPS2 FAAP100 GGA3 GSDMD HGF HSPBP1 HSPD1 PES1 RBBP8 SMN2 ZNF239
Column: mmc12.xlsx-Sheet1-Unnamed_81

Genes (10): COPS3 GM2A GSAP GSTM2 HK1 HSPE1 HSPH1 RBX1 SMN1 SWSAP1
Column: mmc12.xlsx-Sheet1-Unnamed_82

Genes (10): COPS4 FAAP24 GNPNAT1 GSTO1 HLA-DQA1 ICAM1 IFI30 PLCB2 RFC1 THBD
Column: mmc12.xlsx-Sheet1-Unnamed_83

Genes (10): COPS5 GSTA2 GTF2H5 HNRNPA2B1 ID2 JCHAIN POLD2 RFC2 SPRTN TPMT
Column: mmc12.xlsx-Sheet1-Unnamed_84

Genes (8): COPS6 FAAP20 GTF3C1 GTF3C4 HSD17B10 POLR2F RFC3 TSC1
Column: mmc12.xlsx-Sheet1-Unnamed_85

Genes (10): AP5S1 COPS7A GTF3C3 GYPB HSPB8 ID3 INTS9 POLR2H RFC4 UMPS
Column: mmc12.xlsx-Sheet1-Unnamed_86

Genes (9): COPS7B DESI1 H2AJ ID1 IFRD2 IRF8 MGME1 RFC5 UROD
Column: mmc12.xlsx-Sheet1-Unnamed_87

Genes (10): BLMH CNOT11 COPS8 H2BC12L HBEGF IFNGR1 IL11RA ISCU PRDX3 RNF111
Column: mmc12.xlsx-Sheet1-Unnamed_88

Genes (9): CDKN1A CRY2 DCPH1 HCLS1 IFNGR2 IL13 ITGB1 PRDX4 RPA1
Column: mmc12.xlsx-Sheet1-Unnamed_89

Genes (10): CSF2RB CSNK1D HDAC9 HELZ IGF1 IL2 ITGB7 NUGGC PRKCB RPA2
Column: mmc12.xlsx-Sheet1-Unnamed_90

Genes (10): CSNK1E ERCC2 ERCC6L2 H1-2 HIBADH IGFBP3 IMPA2 KCNN3 PRSS53 RPA3
Column: mmc12.xlsx-Sheet1-Unnamed_91

Genes (10): CUL4A EXT2 H2AC6 HLA-DQB1 IL10RB INSM1 KDM5D PAXX PSMA3 RPA4
Column: mmc12.xlsx-Sheet1-Unnamed_92

Genes (9): CUL4B GALE HNMT IL11RA INIP INSR PSMB2 RPS27A RUBCN
Column: mmc12.xlsx-Sheet1-Unnamed_93

Genes (9): CARM1 DCLRE1A GM2A HNRNPC INPP1 IRF2 KIAA0930 PSMB5 SIRT1
Column: mmc12.xlsx-Sheet1-Unnamed_94

Genes (10): CASP2 DCLRE1B GPD2 HLA-B HNRNPD IRF2 IRF3 LAP3 PSMB7 SLC30A9
Column: mmc12.xlsx-Sheet1-Unnamed_95

Genes (10): CASP3 DCLRE1C HLA-C HOXD9 HSD17B4 ISG20 ITGAL LCK PSMD1 SLX4
Column: mmc12.xlsx-Sheet1-Unnamed_96

Genes (10): CASP9 DDB1 HLA-DRB4 HPCA IFNGR1 ITGA6 ITGB1 LEF1 PSMD14 SUMO1
Column: mmc12.xlsx-Sheet1-Unnamed_97

Genes (10): DDB2 HLA-E HSF2 ITGB1 ITGB5 LGALSL LTBP2 PRIMPOL PSMD2 SUMO2
Column: mmc12.xlsx-Sheet1-Unnamed_98

Genes (9): CCDC13 DDX1 HLA-F IGFBP1 ITGB8 JUN PAFAH1B1 QPCT SUMO3
Column: mmc12.xlsx-Sheet1-Unnamed_99

Genes (10): EXO5 HLA-G IL16 IRAG2 JUNB KASH5 KRT13 MVK RBM5 TCEA1
Column: mmc12.xlsx-Sheet1-Unnamed_100

Genes (9): CCNA2 DMAP1 IL18R1 LBR LCK LSM1 NEU1 RCC1 TP53
Column: mmc12.xlsx-Sheet1-Unnamed_101

Genes (10): CCNB1 DMC1 HOMER1 IL1R1 LCN2 LMNA LSM4 OXCT1 RFC4 UBA52
Column: mmc12.xlsx-Sheet1-Unnamed_102

Genes (10): CCND1 DNA2 HOXA10 INPP5A LDHC LSR LTB PLEC RPS26 UBB
Column: mmc12.xlsx-Sheet1-Unnamed_103

Genes (10): CCNH DTL HOXB6 INSL4 LIMS1 LTBP1 MAGEA3 PON2 RUVBL2 UBC
Column: mmc12.xlsx-Sheet1-Unnamed_104

Genes (9): CCNK DTX3L HOXB7 ITIH2 LY9 MAN2A2 PSEN2 S100A4 UBE2I
Column: mmc12.xlsx-Sheet1-Unnamed_105

Genes (10): CCNO EEPD1 HSBP1 ITPKB LOX MAGEH1 MCL1 RAG1 SAR1A UBE2N
Column: mmc12.xlsx-Sheet1-Unnamed_106

Genes (10): CDC14B EID3 ID2 KAT6B MAK16 MARK3 MCM7 SAT1 SOD1 UBE2V2
Column: mmc12.xlsx-Sheet1-Unnamed_107

Genes (10): CDC25C EME1 IFFO1 KCNK1 MAP4K1 MDM2 MED17 SECISBP2L STK11 USP45
Column: mmc12.xlsx-Sheet1-Unnamed_108

Genes (10): CDC45 EME2 IFIH1 MAP4K4 MEN1 MINK1 SERBP1 SPIDR SUOX USP7
Column: mmc12.xlsx-Sheet1-Unnamed_109

Genes (9): BARD1 CDC5L ENDOV IFITM1 KIF14 MAPK6 MET MOK XAB2
Column: mmc12.xlsx-Sheet1-Unnamed_110

Genes (10): APRT CDC7 EP300 IFT57 KIFC1 MAST2 MORF4L1 MPO SLC25A4 XPA
Column: mmc12.xlsx-Sheet1-Unnamed_111

Genes (10): ATRX CDCA5 EPC2 IGL LCP2 MBD2 MSN MT1H SLC39A14 XPC
Column: mmc12.xlsx-Sheet1-Unnamed_112

Genes (10): CDK1 ERCC1 IGLL1 LDHD MEF2C MPZ MT1X MUC1 SLC46A3 XRCC1
Column: mmc12.xlsx-Sheet1-Unnamed_113

Genes (9): CDK2 ERCC2 LIG4 MEIS2 MYBL2 MYD88 PCCB SLC4A3 ZNF830
Column: mmc12.xlsx-Sheet1-Unnamed_114

Genes (8): CDK3 ERCC3 LINS1 MEST NAB2 NDRG1 PMS1 SLC7A5
Column: mmc12.xlsx-Sheet1-Unnamed_115

Genes (9): CDK5RAP3 ERCC4 GSE1 LIPC MFHAS1 NBN NDUFB6 RFXAP SNRPF
Column: mmc12.xlsx-Sheet1-Unnamed_116

Genes (9): CDK7 ERCC5 LMO2 MRPL34 NEFM NET1 RUBCNL SMPD1 SP100
Column: mmc12.xlsx-Sheet1-Unnamed_117

Genes (8): CDK9 ERCC6 MRPS22 NGF NIT1 SPG11 TP53 VWA8
Column: mmc12.xlsx-Sheet1-Unnamed_118

Genes (9): BEX3 CDKN1A ELAPOR1 ERCC8 LRBA MRPS33 NME1 SRGN TSC2
Column: mmc12.xlsx-Sheet1-Unnamed_119

Genes (9): CDKN1B ESCO2 FOCAD LRP1 MYBL1 NMT1 NR1D1 SRSF1 VHL
Column: mmc12.xlsx-Sheet1-Unnamed_120

Genes (9): CDKN2AIP EXD2 IL5RA KLHL21 LRRFIP2 MYH10 NNMT NRAS SSBP1
Column: mmc12.xlsx-Sheet1-Unnamed_121

Genes (9): CDKN2D EXO1 IL6R KLHL9 MAST2 MYO1E NRP2 NTHL1 SSRP1
Column: mmc12.xlsx-Sheet1-Unnamed_122

Genes (9): CD55 CPAP EYA1 LAMB4 MECOM NBEAL2 NTN3 OAZ1 SUN2
Column: mmc12.xlsx-Sheet1-Unnamed_123

Genes (9): CEP164 ELOC EYA2 LDB3 MEF2C NCOR2 OCA2 PAFAH1B3 TAP1
Column: mmc12.xlsx-Sheet1-Unnamed_124

Genes (9): CEP63 EYA3 LGALS3BP MET NFIB PAICS PAPPA TCP1 TNF
Column: mmc12.xlsx-Sheet1-Unnamed_125

Genes (9): BRD3OS C8G CETN2 EYA4 MGAT2 PBX1 PDHA1 SNU13 TEP1
Column: mmc12.xlsx-Sheet1-Unnamed_126

Genes (9): ABRAXAS1 CD44 CHAF1A MITF NQO2 PCK2 PER1 SYNE3 TGOLN2
Column: mmc12.xlsx-Sheet1-Unnamed_127

Genes (9): CHAF1B IL10RB LITAF MMP7 NR3C1 PCNA PEX3 SLF2 TIMM17A
Column: mmc12.xlsx-Sheet1-Unnamed_128

Genes (8): CHCHD6 FAN1 IFNAR1 MPP3 NRGN PDCD5 PHB1 TNFRSF1B
Column: mmc12.xlsx-Sheet1-Unnamed_129

Genes (9): CHD1L FANCA LRIF1 MSX2 NCF4 NUDT11 PDGFRL PI3 TOMM40
Column: mmc12.xlsx-Sheet1-Unnamed_130

Genes (9): BCL2 CHD2 FANCB LXN MTA1 NUSAP1 PKP1 POLR2F TPP1
Column: mmc12.xlsx-Sheet1-Unnamed_131

Genes (9): CHEK1 FANCC LY75 MTMR10 PAK2 PLA2G4A POMP SOD2 TPX2
Column: mmc12.xlsx-Sheet1-Unnamed_132

Genes (9): CHEK2 FANCD2 GSR MBP MYB PARD6A POLB PPA1 TRIP13
Column: mmc12.xlsx-Sheet1-Unnamed_133

Genes (9): CHRNA4 FANCE MGAT2 MYO5B PARN POLD2 PPP1R14A TUBG1 VTN
Column: mmc12.xlsx-Sheet1-Unnamed_134

Genes (9): AGL CIB1 FANCF MGST2 N4BP1 PARP1 PPID PPP2CA UBE2S
Column: mmc12.xlsx-Sheet1-Unnamed_135

Genes (9): CIDEB FANCG MIPEP NCOR1 PCM1 PPP1R7 PPP2R2B SELL UCHL1
Column: mmc12.xlsx-Sheet1-Unnamed_136

Genes (9): CINP FANCI MPZL1 NDEL1 PCMT1 PRDX4 PRKDC TGFB1 UCK2
Column: mmc12.xlsx-Sheet1-Unnamed_137

Genes (9): ACHE CLOCK FANCL MRPL57 NFYB PDGFD PRELP PRTN3 USP4
Column: mmc12.xlsx-Sheet1-Unnamed_138

Genes (9): AHCY CLSPN FANCM MSRB2 NRCAM PDLIM2 PRKAB1 PSMB1 WDR18
Column: mmc12.xlsx-Sheet1-Unnamed_139

Genes (9): ATP1A1 CNOT1 FBH1 MSX1 NRK PEG10 PRKAB2 PTEN XPOT
Column: mmc12.xlsx-Sheet1-Unnamed_140

Genes (9): BCKDHA CNOT10 FBXO6 MT1X NRP2 PEMT PRKACA PTMA ZBTB20
Column: mmc12.xlsx-Sheet1-Unnamed_141

Genes (9): BLVRA CNOT2 FEN1 MTMR2 PCDH1 PEX1 PRKD2 QDPR ZMYND11
Column: mmc12.xlsx-Sheet1-Unnamed_142

Genes (9): BLVRB CNOT3 FOXM1 MTRF1 PCSK5 PEX3 PRMT1 RABGAP1L ZNF593
Column: mmc12.xlsx-Sheet1-Unnamed_143

Genes (9): CNOT4 FTO MX2 PCYT2 PFDN2 PRSS23 RARA TSPO ZYX
Column: mmc12.xlsx-Sheet1-Unnamed_144

Genes (8): CHRNB1 CNOT6 FZR1 MYD88 PDCD10 PITX1 PSG1 RBM3
Column: mmc12.xlsx-Sheet1-Unnamed_145

Genes (8): CHRNB2 CNOT6L GADD45A NAA35 PDCD2 PLEKHF2 PSG2 RNASEH2A
Column: mmc12.xlsx-Sheet1-Unnamed_146

Genes (8): CNOT7 CRAT GEN1 NADK PDE4DIP PPP2CB PTGER4 RPL13A
Column: mmc12.xlsx-Sheet1-Unnamed_147

Genes (8): CNOT8 DCK GGN NEK3 PDHA1 PPP2R2A PTPN18 RPL19
Column: mmc12.xlsx-Sheet1-Unnamed_148

Genes (8): COPS2 EPO GINS2 NINJ1 PFN1 PPP3CC RAB11B RPL22
Column: mmc12.xlsx-Sheet1-Unnamed_149

Genes (8): COPS3 GART GINS4 NIT2 PHF3 PPP6R1 RAB2A RPL27A
Column: mmc12.xlsx-Sheet1-Unnamed_150

Genes (7): COPS4 GGCX GPS1 NLRP2 PHLDA1 PRKCA RAB6A
Column: mmc12.xlsx-Sheet1-Unnamed_151

Genes (8): COPS5 GRIN2D GTF2H1 NME4 PLCL1 PRPSAP2 RAB7A RPS6
Column: mmc12.xlsx-Sheet1-Unnamed_152

Genes (8): COPS6 GRM8 GTF2H2 NOSIP PLD6 PTPN22 RABGGTB SERPINE1
Column: mmc12.xlsx-Sheet1-Unnamed_153

Genes (8): COPS7A GSTP1 GTF2H2C NOTCH2 POFUT1 PTPRC RBL1 SIM2
Column: mmc12.xlsx-Sheet1-Unnamed_154

Genes (8): COPS7B GTF2H2C_2 GUK1 NPC2 POLR2A PXMP4 RHOB SLBP
Column: mmc12.xlsx-Sheet1-Unnamed_155

Genes (7): COPS8 GTF2H3 IGF2R NUDT1 RAC2 RHOBTB3 SLC19A1
Column: mmc12.xlsx-Sheet1-Unnamed_156

Genes (8): CRADD GTF2H4 NQO2 NUP42 PPME1 RAP1B RHOD SLC2A4
Column: mmc12.xlsx-Sheet1-Unnamed_157

Genes (8): CRIP1 GTF2H5 NXN PDE3B PPOX RFTN1 RIN2 SLC4A2
Column: mmc12.xlsx-Sheet1-Unnamed_158

Genes (8): CRY1 H2AX NHERF2 OSR2 PDHB PPP1R12C RGS13 RPL7A
Column: mmc12.xlsx-Sheet1-Unnamed_159

Genes (8): CRY2 HELQ OXSR1 POLR2A PPP2CB RHEB SAA1 SRD5A1
Column: mmc12.xlsx-Sheet1-Unnamed_160

Genes (8): CSNK1D HERC2 PARP12 POLR2B PPP3CA RNF126 SEMA3B STAT6
Column: mmc12.xlsx-Sheet1-Unnamed_161

Genes (8): CSNK1E HINFP PCBD1 POR PRG2 RNF19B SEMA4D STMN1
Column: mmc12.xlsx-Sheet1-Unnamed_162

Genes (8): CTC1 H4C1 PCTP PPIB PRLR RPS4Y1 SEMA7A SYNGR2
Column: mmc12.xlsx-Sheet1-Unnamed_163

Genes (8): CTLA4 H4C2 PDE4B PRIM1 PTGFRN RUNX3 SERPINB2 TCF12
Column: mmc12.xlsx-Sheet1-Unnamed_164

Genes (8): CUL4A H4C3 PDLIM1 PRIM2 PTH SBF1 SERPINB6 TCIRG1
Column: mmc12.xlsx-Sheet1-Unnamed_165

Genes (8): CUL4B H4C4 PGM1 PRRG2 PTPRCAP SDHB SERPINE2 TERT
Column: mmc12.xlsx-Sheet1-Unnamed_166

Genes (8): DCLRE1A H4C5 PHYH PTPRK RPL3 SERINC5 SGCB TFRC
Column: mmc12.xlsx-Sheet1-Unnamed_167

Genes (7): DCLRE1B H4C6 PKIG PTPRN2 RPL4 SGCB TGFB1
Column: mmc12.xlsx-Sheet1-Unnamed_168

Genes (8): DCLRE1C H4C8 PLXND1 QPCT RPL18 SH2B2 SLC31A2 TGFB2
Column: mmc12.xlsx-Sheet1-Unnamed_169

Genes (8): DDB1 H4C9 PNMA1 RAB1B RPL24 SHMT1 SLC35B1 TGFB3
Column: mmc12.xlsx-Sheet1-Unnamed_170

Genes (8): DDB2 H4C11 PON2 RAB6A RPL30 SLC25A6 SNAPC3 TGFBR1
Column: mmc12.xlsx-Sheet1-Unnamed_171

Genes (8): DDIT3 H4C12 PPA2 RAB7A RPL28 SLCO4A1 SNX8 THRA
Column: mmc12.xlsx-Sheet1-Unnamed_172

Genes (8): DDIT4 H4C13 PPM1F RAB9A RPS3 SMC4 SOD1 TOP1
Column: mmc12.xlsx-Sheet1-Unnamed_173

Genes (8): DDX1 H4C14 PPP1CA RBBP6 RPS5 SNRPD1 SSR3 TPM2
Column: mmc12.xlsx-Sheet1-Unnamed_174

Genes (8): DDX39A H4C15 PPP3CA RBM3 RPS10 SNX10 ST6GALNAC2 TXN
Column: mmc12.xlsx-Sheet1-Unnamed_175

Genes (8): EXO5 H2AC25 PSMB8 RBM5 RPS16 SNX19 SUOX UBA52
Column: mmc12.xlsx-Sheet1-Unnamed_176

Genes (8): DGKZ H3-4 PSMB9 RBM6 RPS23 SRP54 TAF10 UCP1
Column: mmc12.xlsx-Sheet1-Unnamed_177

Genes (8): DMAP1 H4C16 PSME1 RBP4 RRM1 SS18 TAF1C UCP3
Column: mmc12.xlsx-Sheet1-Unnamed_178

Genes (8): DMC1 HLTF PSPH RIT2 STAP1 TBCA TBXA2R UROD
Column: mmc12.xlsx-Sheet1-Unnamed_179

Genes (8): DNA2 HMGA1 PYCARD RNF168 SYNE1 TCF4 TNFRSF1B VAMP2
Column: mmc12.xlsx-Sheet1-Unnamed_180

Genes (8): DNAJA1 HMGA2 QPRT ROPN1L SYPL1 TCF7L2 TOP2A VHL
Column: mmc12.xlsx-Sheet1-Unnamed_181

Genes (8): DTL HMGB1 RAG1 RPS6KA3 TACC1 TFPI2 TUBG1 WT1
Column: mmc12.xlsx-Sheet1-Unnamed_182

Genes (8): DTX3L HMGB2 RASGRP2 RPS6KB1 TBC1D1 TGFB3 TYMS ZNF146
Column: mmc12.xlsx-Sheet1-Unnamed_183

Genes (7): DYRK2 HMGN1 PLOD3 RCN2 RUFY3 TCEA1 TIA1
Column: mmc12.xlsx-Sheet1-Unnamed_184

Genes (7): AAMP E2F1 HSPA1A RNASE6 SCD TIMELESS TLE1
Column: mmc12.xlsx-Sheet1-Unnamed_185

Genes (7): ABCF1 E2F4 HUS1 RNF138 SEC22A TMEM106C TMEM158
Column: mmc12.xlsx-Sheet1-Unnamed_186

Genes (7): ACLY E2F7 HUS1B RPH3AL SEC23A TMEM147 TNFRSF10B
Column: mmc12.xlsx-Sheet1-Unnamed_187

Genes (7): ACO2 EEPD1 HUWE1 NEMP1 RPL36AL SGPL1 TP53I11
Column: mmc12.xlsx-Sheet1-Unnamed_188

Genes (7): ACVR2B EGLN3 IGHMBP2 RPL8 SIAH1 TNFRSF17 TPM1
Column: mmc12.xlsx-Sheet1-Unnamed_189

Genes (7): ADAM10 EID3 INO80 RPN1 SIRT5 TOX TPR
Column: mmc12.xlsx-Sheet1-Unnamed_190

Genes (7): ADCY7 EME1 INO80B RPP25 SKAP1 TWF1 TYW2
Column: mmc12.xlsx-Sheet1-Unnamed_191

Genes (7): ADCY9 EME2 INO80C RRBP1 SLC18A2 TSFM TXNRD2
Column: mmc12.xlsx-Sheet1-Unnamed_192

Genes (7): ENDOV INO80D RTP4 SLC1A3 SLC75A1 TUBA1B UGCG
Column: mmc12.xlsx-Sheet1-Unnamed_193

Genes (6): ADM EP300 INO80E RWDD2B TUBA1C VDAC3
Column: mmc12.xlsx-Sheet1-Unnamed_194

Genes (7): ADPRH EPC2 INTS3 RYK SLC30A5 TUBB2A VIM
Column: mmc12.xlsx-Sheet1-Unnamed_195

Genes (7): ADSS2 EPHA2 ISG15 S100A11 SLC6A1 TUBB3 ZFP36L1
Column: mmc12.xlsx-Sheet1-Unnamed_196

Genes (6): AMFR ERCC1 ISY1 S1PR4 SLC6A12 USP13
Column: mmc12.xlsx-Sheet1-Unnamed_197

Genes (6): ERCC2 JMY NUDT2 SATB1 SLC7A6OS USP34
Column: mmc12.xlsx-Sheet1-Unnamed_198

Genes (6): APBA1 ERCC3 KAT5 SATB2 SLC9A6 VAV1
Column: mmc12.xlsx-Sheet1-Unnamed_199

Genes (6): APBB1 ERCC4 KDM2A SAV1 SLCO2A1 XPO7
Column: mmc12.xlsx-Sheet1-Unnamed_200

Genes (6): BIRC3 ERCC5 KDM4D SEC23IP SMAD4 XRCC5
Column: mmc12.xlsx-Sheet1-Unnamed_201

Genes (5): BIRC2 ERCC6 PCLAF SNX17 ZNF93
Column: mmc12.xlsx-Sheet1-Unnamed_202

Genes (5): ARHGDIA ERCC8 MSRB1 SOCS4 SPIDR
Column: mmc12.xlsx-Sheet1-Unnamed_203

Genes (5): AP5Z1 BMAL1 ESCO2 SERPINB1 SOX7
Column: mmc12.xlsx-Sheet1-Unnamed_204

Genes (5): ALDH7A1 EXD2 MARF1 SERPINF1 SOX9
Column: mmc12.xlsx-Sheet1-Unnamed_205

Genes (5): ATP6AP1 EXO1 SERPINH1 SP140 UVSSA
Column: mmc12.xlsx-Sheet1-Unnamed_206

Genes (5): BACH1 EYA1 KIF22 SETMAR SP3
Column: mmc12.xlsx-Sheet1-Unnamed_207

Genes (5): BAK1 EYA2 KIN SIDT1 STAT3
Column: mmc12.xlsx-Sheet1-Unnamed_208

Genes (5): BID EYA3 LIG1 SKAP1 STAT5B
Column: mmc12.xlsx-Sheet1-Unnamed_209

Genes (5): EYA4 LIG3 PRDM1 SLC16A3 SYK
Column: mmc12.xlsx-Sheet1-Unnamed_210

Genes (5): ABRAXAS1 BMPR2 LIG4 SLC39A4 SYNC
Column: mmc12.xlsx-Sheet1-Unnamed_211

Genes (5): FAN1 KLF9 MAD2L2 SP140 TCEA2
Column: mmc12.xlsx-Sheet1-Unnamed_213

Genes (5): BUB1B FANCA MBD4 SPINT2 TFDP2
Column: mmc12.xlsx-Sheet1-Unnamed_214

Genes (5): CALU FANCB MC1R SPTBN1 THOC1
Column: mmc12.xlsx-Sheet1-Unnamed_215

Genes (5): CCNH FANCC MCM8 ST3GAL5 TIE1
Column: mmc12.xlsx-Sheet1-Unnamed_216

Genes (5): CCNT1 FANCD2 MCM9 STAMBP TOPBP1
Column: mmc12.xlsx-Sheet1-Unnamed_217

Genes (5): CD40 FANCE MCRS1 STAT1 TRAF6
Column: mmc12.xlsx-Sheet1-Unnamed_218

Genes (5): CD68 FANCF MDC1 SUB1 UBE2N
Column: mmc12.xlsx-Sheet1-Unnamed_219

Genes (5): CDC27 FANCG MEN1 SUCLG2 UBR2
Column: mmc12.xlsx-Sheet1-Unnamed_220

Genes (5): CDK6 FANCI MGMT SYNGR3 USP1
Column: mmc12.xlsx-Sheet1-Unnamed_221

Genes (5): CDKN2C FANCL MLH1 TAP2 USP9X
Column: mmc12.xlsx-Sheet1-Unnamed_222

Genes (5): FANCM MLH3 RCBTB2 TARS1 VASP
Column: mmc12.xlsx-Sheet1-Unnamed_223

Genes (5): CHEK1 FBH1 MMS19 TCF4 VCAM1
Column: mmc12.xlsx-Sheet1-Unnamed_224

Genes (5): CHUK FBXO31 MMS22L TCL1A WNT5A
Column: mmc12.xlsx-Sheet1-Unnamed_225

Genes (5): CIRBP FBXO45 MNAT1 TDRD7 WWOX
Column: mmc12.xlsx-Sheet1-Unnamed_226

Genes (5): FBXO6 MORF4L1 TBCB TES ZNF507
Column: mmc12.xlsx-Sheet1-Unnamed_227

Genes (78): AICDA AKT1 ARG1 B2M BATF3 BCL2 CCL19 CCL5 CCND1 CD27 CD274 CD276 CD3E CD4 CD40 CD40LG CD44 CD47 CD68 CD74 CD86 CD8A CLU CMKLR1 CSF1R CTLA4 CTNNB1 CXCL10 CXCL12 CXCL13 CXCL9 CXCR6 DKK2 EPCAM FAS FOXP3 GZMB HIF1A HLA-DQA1 HLA-E ICAM1 ICOSLG IDO1 IFNAR1 IFNG IFNGR1 IL12B IL15 IL6 ITGAV ITGB2 ITGB8 LAG3 LY6E MYC NKG7 OAZ1 PDCD1LG2 PDGFRA PECAM1 POLH POLR2A PSMB10 PTEN PTPRC RAB7A SDHA SPARC STAT1 STAT2 STAT3 TBX21 TIGIT TNF UBB VCAM1 VEGFA VSIR
Column: mmc7.xlsx-NGFR-rich_vs_SMA-rich_Stroma-Symbol; mmc7.xlsx-B-cells_vs_Stroma-Symbol; mmc9.xlsx-SPARC_hi_vs_SPARC_lo_FC-Symbol; mmc8.xlsx-NGFR-rich_vs_SMA-rich_Stroma-Symbol; mmc8.xlsx-B-cells_vs_Stroma-Symbol

Paper: PMC7581880
